Paper: PMC12621200
Source: Rummagene, which extracts columns of genes from supplementary tables. Genes are given as human symbols even where the study used another organism, and not in the table's order.

Column: jm5c01454_si_001.pdf-54-Unnamed_0
Genes (10): APEX1, MPG, NEIL1, NTHL1, NUDT1, NUDT15, NUDT22, NUDT5, TDG, UNG
